Paper: PMC9899606
Source: Rummagene, which extracts columns of genes from supplementary tables. Genes are given as human symbols even where the study used another organism, and not in the table's order.

Column: CAS-114-665-s007.xls-Table_S4B-Driver_gene-Table_S4_Somatic_non-synonymous_SNVs_and_Indels_and_driver_genes_predicted_in_the_tumor_samples_of_the_Chinese_SCLC_patients_of_the_SCH_cohort
Caption: 2 of 253 (range, 126–772), and cluster 3 of 187 (range, 64–726) mutations (Table **S4A**)  Table S4  Click here for additional data file
Genes (41): ARHGEF38 BTN2A1 CCKAR COL6A5 CREBBP DET1 DHRS9 ELF4 ENAM FCRL2 GLO1 GRSF1 HOXB8 IGFBP2 IL27 JUP MED1 NOTCH1 OR51V1 PGC PRPF18 PRR4 PRRT4 PTEN PTX4 PUM2 RB1 RBM38 REG1A RNF145 RPA4 RPE SELENBP1 SELP SPATA18 TP53 TP73 TRIM4 UBE2C UROC1 ZBTB2

Column: CAS-114-665-s007.xls-Table_S4B-Driver_gene-Unnamed_16
Caption: 2 of 253 (range, 126–772), and cluster 3 of 187 (range, 64–726) mutations (Table **S4A**)  Table S4  Click here for additional data file
Genes (12): ARID1A CREBBP HOXB8 KMT2D MED1 MUC3A NOTCH1 PRR4 PUM2 RB1 TP53 TP73

Column: CAS-114-665-s015.xlsx-Differential_SNVs_in_3_clusters-Unnamed_1
Caption: and PI3K (42.0%) was enriched in cluster 2 (p < 0.05; Figure 4B, Table **S6**)  Table S6  Click here for additional data file
Genes (430): ABL1 ACVR1B ACVR2A ADAM10 ADAM17 AEN AJUBA AKT1 AKT1S1 AKT2 AKT3 ALK AMER1 APC APEX1 APH1B APLF APTX ARAF ARHGAP35 ARRDC1 ATM ATR AXIN1 AXIN2 BIVM-ERCC5 BLM BRAF BRCA1 BRCA2 BRIP1 CBL CBLB CBLC CCND2 CCND3 CCNE1 CDKN1B CDKN2A CDKN2B CDKN2C CENPS CENPX CHD4 CHD8 CHEK1 CHEK2 CIRSR CNTN1 CNTN6 CRB1 CRB2 CRB3 CREBBP CSNK1E CTBP1 CTBP2 CTNNB1 CUL1 CUL3 CUL5 DAB2IP DCHS1 DCHS2 DCLRE1C DDB1 DDB2 DEPDC5 DKK1 DKK2 DKK4 DLK1 DLL1 DLL3 DLL4 DNER DNTT DTX1 DTX2 DTX3 DTX3L DTX4 DVL1 DVL2 DVL3 E2F1 E2F3 EGFL7 EGFR ELOA ELOA2 EP300 ERBB2 ERBB3 ERBB4 ERCC1 ERCC2 ERCC3 ERCC4 ERCC6 ERCC8 ERF ERRFI1 EXO1 FAAP100 FAN1 FANCA FANCC FANCE FANCF FANCI FANCL FANCM FAT1 FAT2 FAT3 FAT4 FBXW7 FGFR1 FGFR2 FGFR3 FGFR4 FHL1 FLT3 FNTA FRAT2 FZD1 FZD10 FZD2 FZD3 FZD4 FZD5 FZD7 FZD8 FZD9 GEN1 GRB2 GTF2H1 GTF2H3 GTF2H4 HDAC1 HDAC2 HES3 HES4 HES5 HEY1 HEY2 HEYL HFM1 HIPK2 HLTF HMCN1 HMGB1 HRAS HUS1B IGF1R INPP4B INSR INSRR IRS1 IRS2 ITCH JAG1 JAG2 JAK2 KAT2B KDM5A KEAP1 KIT KRAS KSR1 KSR2 LATS1 LATS2 LEF1 LFNG LGR4 LGR5 LIG1 LIG3 LIG4 LIMD1 LLGL2 LRP5 LRP6 LZTR1 MAML1 MAML2 MAML3 MAP2K1 MAP2K2 MAPK1 MAPK3 MAPKAP1 MAX MBD4 MDM2 MDM4 MET MFAP5 MFNG MGA MLH1 MLH3 MLST8 MLXIP MLXIPL MMS19 MNT MOB1B MRAS MSH2 MSH3 MSH4 MSH5 MSH6 MTOR MUTYH MXD3 MXD4 MXI1 MYC MYCL MYCN NBN NCOR1 NCOR2 NEIL1 NEIL2 NEIL3 NF1 NF2 NFE2L2 NOTCH1 NOTCH2 NOTCH3 NOTCH4 NPRL2 NRARP NTHL1 NTRK1 NTRK2 NTRK3 NUMB NUMBL OGG1 PALB2 PARP1 PARP2 PARP3 PARP4 PDGFRA PDGFRB PEBP1 PEDS1 PER1 PER2 PER3 PIK3CA PIK3CB PIK3R1 PIK3R2 PIN1 PLXNB1 PMS1 PMS2 PNKP POLD1 POLD2 POLD3 POLE POLE2 POLH POLI POLK POLL POLM POLN POLR2A POLR2B POLR2H POLR2I POLR2K PORCN PPP1CA PPP2R1A PPP4C PPP4R1 PPP4R2 PPP4R3A PPP4R3B PPP4R4 PRKDC PSEN1 PSENEN PTEN PTPN11 PTPN14 RAD1 RAD17 RAD18 RAD23A RAD23B RAD50 RAD51B RAD51C RAD51D RAD52 RAD54B RAD54L RAD54L2 RAD9A RAD9B RAF1 RAPGEF2 RASA1 RASA2 RASA3 RASAL1 RASAL2 RASAL3 RASGRF1 RASGRF2 RASGRP1 RASGRP2 RASGRP3 RASGRP4 RB1 RBPJ RBPJL RBX1 RECQL RECQL4 RECQL5 RET REV1 REV3L RFC1 RFC3 RHEB RICTOR RIT1 RNF43 ROS1 RPA2 RPS6 RPS6KA3 RPS6KB1 RPTOR RSPO1 SAP30 SAV1 SCRIB SEM1 SFRP1 SFRP4 SFRP5 SHC1 SHC2 SHC3 SHC4 SHOC2 SLX4 SMAD2 SMAD3 SMAD4 SMUG1 SNW1 SOS1 SOS2 SPEN SPO11 SPRED1 SPRED3 STK11 TAOK1 TAOK2 TAOK3 TCF7L2 TDP1 TEAD1 TEAD2 TEAD3 TEAD4 TELO2 TGFBR1 TGFBR2 THBS2 TIMELESS TIPIN TLE1 TLE2 TLE3 TLE4 TOP3A TOP3B TP53 TSC1 TSC2 UBE2V2 UNG USP1 WDR48 WIF1 WNT1 WNT10A WNT10B WNT11 WNT16 WNT2 WNT4 WNT5B WNT6 WNT7A WNT7B WNT8A WNT8B WNT9A WNT9B WRN WTIP WWC1 XPC XRCC1 XRCC2 XRCC3 XRCC4 XRCC5 YAP1 ZNRF3

Column: CAS-114-665-s015.xlsx-Differential_CNVs_in_3_clusters-Unnamed_1
Caption: and PI3K (42.0%) was enriched in cluster 2 (p < 0.05; Figure 4B, Table **S6**)  Table S6  Click here for additional data file
Genes (253): ACVR1B ADAM10 AEN AJUBA AKT1 AKT1S1 AKT2 APEX1 APH1A ARAF ARRDC1 ATR AXIN1 BIVM-ERCC5 CBLC CCND2 CCND3 CCNE1 CCNO CDK4 CDKN1A CDKN1B CDKN2A CDKN2B CDKN2C CHD4 CHD8 CNTN1 CNTN6 CRB3 CREBBP CSNK1D CTBP1 CTNNB1 CUL4A DAB2IP DDB2 DEPTOR DKK4 DLK1 DLL1 DLL3 DLL4 DTX1 DTX2 DVL1 DVL2 DVL3 E2F1 E2F3 EGFL7 EIF4EBP1 EME2 ERCC1 ERF ERRFI1 FANCE FANCG FANCL FANCM FAT1 FAT3 FBXW7 FGFR1 FGFR3 FGFR4 FNTA FNTB FZD3 FZD6 GRB2 GTF2H4 HDAC1 HES1 HES2 HES3 HES4 HES5 HEY1 HEY2 HEYL HLTF HMGB1 HRAS ICMT INPP4B INSR IRS2 ITCH JAG1 JAG2 KAT2B KDM5A KEAP1 KIT KSR1 LFNG LIG1 LIG3 LLGL2 LZTR1 MAP2K2 MAPK3 MAX MBD4 MET MFAP2 MFAP5 MFNG MLH3 MLST8 MLX MLXIP MLXIPL MNAT1 MNT MPG MRAS MRE11 MSH5 MUTYH MXD3 MXD4 MYC MYCL MYCN NCOR2 NCSTN NEIL1 NEIL2 NOTCH1 NOTCH3 NOTCH4 NPRL3 NTHL1 NTRK1 NUMB NUMBL PARP2 PCNA PDGFRA PEA15 PEBP1 PEDS1 PER1 PER3 PIK3CA PIK3CB PIK3R2 PIN1 PNKP POLB POLD1 POLD2 POLD4 POLE2 POLE3 POLE4 POLI POLK POLM POLR2E POLR2G POLR2H POLR2I POLR2J2 POLR2K POLR2L PORCN PPP1CA PPP4C PPP4R1 PPP4R2 PPP4R4 PRKDC PSEN2 PSENEN PTEN RAD1 RAD23A RAD51B RAD52 RAD54B RAPGEF2 RASA1 RASA2 RASA3 RASAL1 RASAL3 RASGRP4 RB1 RBPJL RBX1 RDM1 RECQL4 RECQL5 RET RFC4 RFNG RHEB RICTOR RIT1 RMI2 RPA3 RPS6 RPTOR RSPO1 SAP30 SAV1 SCRIB SFRP1 SHC1 SHC2 SHOC2 SLX1A SMAD2 SMAD4 SNW1 SOS2 SOST SPRED2 SPRED3 STK11 STK3 TDP1 TEAD2 TEAD3 TEAD4 TELO2 THBS2 TLE2 TLE3 TOP3B TSC2 UBE2B UBE2V2 UNG WNT1 WNT10B WNT3A WNT4 WNT5A WNT5B WNT6 WNT9A WNT9B WRN WTIP WWTR1 XRCC1 XRCC2 XRCC3 XRCC4

Column: CAS-114-665-s008.xlsx-SNVs-Unnamed_2
Caption: (9.6%)), HAT (CREBBP (18.0%), EP400 (7.9%), EP300 (7.3%)) families, and PRMT1 amplification (10.1%) (Table **S7**)  Table S7  Click here for additional data file
Genes (170): ACTB ACTL6A ACTL6B AEBP2 ARID1A ARID1B ARID2 ARID4A ARID4B ARID5B ASH1L ASH2L ATF2 ATF7IP ATXN7 ATXN7L3 BRD1 BRD8 BRMS1 BRPF1 BRPF3 BRWD1 CHD3 CHD4 CREBBP DNMT3A DOT1L EED EHMT1 EHMT2 ELP1 ELP2 ELP3 ELP4 EP300 EP400 EPC1 EZH2 GATAD2A GATAD2B GPS2 HCFC1 HDAC1 HDAC10 HDAC2 HDAC3 HDAC8 HMG20B ING3 ING4 ING5 JADE1 JADE2 JADE3 JAK2 JMJD6 KANSL1 KANSL2 KANSL3 KAT14 KAT2A KAT2B KAT6A KAT6B KAT7 KAT8 KDM1A KDM1B KDM2A KDM2B KDM3A KDM3B KDM4A KDM4B KDM4C KDM4D KDM5A KDM5B KDM5C KDM6A KDM6B KDM7A KMT2A KMT2B KMT2C KMT2D KMT2E KMT5B KMT5C MBD3 MCRS1 MEAF6 MECOM MORF4L2 MSL2 MSL3 MTA1 MTA2 MTA3 NCOA1 NCOA2 NCOR1 NCOR2 NFKB1 NSD1 NSD2 NSD3 OGT PADI1 PADI2 PADI3 PADI4 PADI6 PAX3 PBRM1 PHF2 PHF20 PHF21A PHF8 PRDM16 PRDM9 PRMT3 PRMT5 PRMT6 RBBP4 RBBP5 RBBP7 RCOR1 RELA REST RIOX2 RPS2 RUVBL1 RUVBL2 SAP130 SAP30 SAP30L SETD1A SETD1B SETD2 SETD3 SETD7 SETDB1 SGF29 SMARCA2 SMARCA4 SMARCC1 SMARCC2 SMARCE1 SMYD2 SMYD3 SUPT20H SUPT3H SUPT7L SUV39H1 SUZ12 TADA1 TADA2A TAF10 TAF12 TAF5L TAF6L TAF9 TBL1X TRRAP USP22 UTY VPS72 YEATS2 ZZZ3

Column: CAS-114-665-s008.xlsx-CNVs-Unnamed_1
Caption: (9.6%)), HAT (CREBBP (18.0%), EP400 (7.9%), EP300 (7.3%)) families, and PRMT1 amplification (10.1%) (Table **S7**)  Table S7  Click here for additional data file
Genes (91): ACTB ACTL6A ARID1B ARID2 ARID4A ASH2L ATXN7L3 BRPF3 BRWD1 CARM1 CDK4 CHD4 CLOCK COPRS CREBBP DMAP1 DOT1L EHMT1 EHMT2 ELP2 ENY2 EZH2 GATAD2A GATAD2B GPS2 HCFC1 HDAC1 HDAC10 HDAC8 HMG20B ING3 ING4 JMJD6 KAT2B KAT6A KAT8 KDM1B KDM2B KDM4B KDM5A KDM5D KDM6B KDM8 KMT2B MBD3 MBIP MEAF6 MECOM MRGBP MSL1 MSL2 MTA1 NCOA2 NCOR2 OGT PADI1 PADI2 PADI3 PADI4 PHF2 PRDM16 PRDM9 PRMT1 PRMT3 PRMT5 RBBP4 RBBP7 RCOR1 RELA RPS2 RUVBL1 SAP30 SETD1B SETD3 SETDB1 SETDB2 SMARCA4 SMARCB1 SMARCD2 SMARCD3 SUV39H1 TADA1 TADA2A TAF10 TBL1X TBL1XR1 USP22 UTY VPS72 WDR5 YEATS2

Column: CAS-114-665-s020.xls-Table_S5C-C1_cnv_genes-Table_S5_Somatic_copy_number_variations_in_the_tumor_samples_of_the_Chinese_SCLC_patients_of_the_SCH_cohort
Caption: (TP53, 17p13.1), and 22q (RAC2, 22q13.1) regions, as well as amplification in 1p (Table **S5**)  Table S5  Click here for additional data file
Genes (28): BCL9 CALR CDH10 CDKN2A CTNNA2 CYSLTR2 DROSHA EP300 EPHA7 KLF6 LARP4B LRIG3 LYL1 NKX2-1 PRDM16 PRF1 PTPN6 RB1 RET RGPD3 ROBO2 SDHA SETD1B SKI TERT TNFRSF14 ZNF429 ZNF479

Column: CAS-114-665-s020.xls-Table_S5C-C2_cnv_genes-Table_S5_Somatic_copy_number_variations_in_the_tumor_samples_of_the_Chinese_SCLC_patients_of_the_SCH_cohort
Caption: (TP53, 17p13.1), and 22q (RAC2, 22q13.1) regions, as well as amplification in 1p (Table **S5**)  Table S5  Click here for additional data file
Genes (24): BCL9 BLM BMP5 CDH10 CDKN2A CTNNA2 CYP2C8 CYSLTR2 DICER1 FES FUS LRIG3 NOTCH2 PALB2 PPARG PRKCB PTK6 PTPN6 RAF1 RB1 RGPD3 ROBO2 TERT ZNF479

Column: CAS-114-665-s020.xls-Table_S5C-C3_cnv_genes-Table_S5_Somatic_copy_number_variations_in_the_tumor_samples_of_the_Chinese_SCLC_patients_of_the_SCH_cohort
Caption: (TP53, 17p13.1), and 22q (RAC2, 22q13.1) regions, as well as amplification in 1p (Table **S5**)  Table S5  Click here for additional data file
Genes (19): BLM BMP5 CTNNA2 CYP2C8 DAXX EPHA7 ERCC4 FES ISX KLF6 LRIG3 MACC1 NOTCH2 PTPN6 RGPD3 ROBO2 SDHA TERT ZNF479

Column: CAS-114-665-s020.xls-Table_S5D-CNV_impacting_OS-Unnamed_4
Caption: (TP53, 17p13.1), and 22q (RAC2, 22q13.1) regions, as well as amplification in 1p (Table **S5**)  Table S5  Click here for additional data file
Genes (273): ADAD1 ADAM7 ADAMDEC1 ADGRA1 ADH6 ADRA1A AGAP4 AKR1C2 AMELY AMY2A ANK2 ANKRD20A1 ANKRD36B ANXA8L1 APOBEC3B AREG ARHGEF16 ARHGEF5 ASAH2 ASB5 ATAD1 ATG7 AZI2 BTNL3 BTNL8 C1orf174 C2orf78 C4B C4B_2 CAB39L CAMK2D CCDC144A CCDC27 CCSER1 CCZ1B CDADC1 CDH11 CDH8 CEP104 CEP44 CFHR3 CHD9 CHRFAM7A CKMT1B CLEC18A CLEC18B CLEC18C CNTN3 CNTNAP3B CSN1S1 CSN2 CSN3 CTRB1 CTRB2 CYLC1 DAZ3 DDX3Y DFFB DMRTC1 DTWD1 EBPL EIF1AY ENPEP EPHA3 FAM153A FAM227B FAM86B1 FAM86B2 FBXO8 FBXW10B FGA FGB FGG FNDC3A FRG2B FSTL5 GABRA1 GABRA6 GABRG1 GABRG2 GAGE10 GBA3 GLRA3 GNPDA2 GOLGA6A GOLGA6B GOLGA6C GOLGA6D GOLGA6L4 GOLGA6L6 GOLGA8A GOLGA8B GOLGA8H GOLGA8J GOLGA8K GOLGA8M GOLGA8O GOLGA8R GPHRA GPM6A GSTT1 GTF2H2 GTF2H2C GTF2IRD2 GTF2IRD2B GYPA GYPB HBG1 HHIP HPGD HPR HTN1 HTN3 IBSP IL15 IL2 IL21 ITM2B KDM5D KLRC2 KLRC3 LGALS9B LIPJ LIPM LOC102724197 LRIT3 LRRC37A2 LRRC47 LRRC63 MEGF6 MSR1 MYH1 MYH2 MYH4 MYOZ2 NAIP NBPF4 NDST3 NDST4 NEK10 NLGN4Y NOMO1 NOMO2 NOMO3 NPIPA1 NPIPA5 NPIPB15 NPIPB3 NPIPB4 NPIPB6 NPIPB8 NPIPB9 NUTM2A NUTM2B NXF2 NXF2B ODAM OMA1 PCDH11Y PCDH7 PGA3 PHF11 POLR2J3 POSTN POTEB POTED POTEE POTEF POTEG POTEH POTEI POTEJ POTEM POU1F1 PRAMEF1 PRDM16 PRR27 PTEN PTPN20 RABL2B RASA4 RASA4B RB1 RBL2 RBM46 RBMY1A1 RCBTB1 RCBTB2 RGPD1 RGPD2 RGPD3 RGPD4 RPGRIP1L RPS4Y1 RPS4Y2 RSPH10B2 RUMY1 RUMY2 SACK1F SETDB2 SIRPB1 SLC16A12 SLCO1B3 SLX1A SPAG11A SPAG11B SPATA31A6 SPATA31C2 SPDYE2 SPDYE6 SPINK14 SPOCK3 SRGAP2B STATH STPG2 STRC SUCLG2 TBC1D3 TBC1D3B TBC1D3C TBC1D3F TBL1Y TCAF1 TECRL THOC3 TMEM191B TMEM191C TMEM232 TOP2B TP53TG3D TP73 TPSAB1 TPSB2 TRIM43 TRIM49 TRIM49B TRIM49C TRIM64 TRIM64B TRPC4 TSPY1 TSPY2 TSPY8 TUSC3 UGT2B10 UGT2B11 UGT2B15 UGT2B17 UGT2B28 UGT8 USP9Y UTY WASHC1 WASHC2A WASHC2C WDR17 WRAP73 WRN XRCC4 ZFY ZFYVE16 ZKSCAN7 ZNF280D ZNF354A ZNF354B ZNF596 ZNF654 ZNF658 ZNF705A ZNF705G ZNG1B ZNG1E ZNG1F
